Paper: PMC6288396
Gene lists read by software from the paper's tables and supplementary files (Rummagene). Names were converted to human gene symbols, whatever the organism studied; row order is not kept.

Column: main.nxml--Gene_name
Caption: performing whole mount in situ hybridization of selected transcripts (Fig. 2, Fig. S1 and **Table 1**)  Transcripts analyzed by in situ hybridizationDLL1SOX2AGPAT4ANKFN1HES5TAGLN3DTX4PAX7HES6DRAXINPAX3SOX10MOXD1TFAP2ASCRT2RHBDL3GDF10HS3ST6PROX1NOTCH1DBX1ISM1SOX3FAM222ARFX4SOX13PAX6WNT4CHL1FZD3LRRC4CPTPRN2
Genes (32): ANKFN1, TAGLN3, AGPAT4, GDF10, DLL1, RHBDL3, SOX3, PAX7, SOX2, DBX1, MOXD1, NOTCH1, RFX4, PAX6, SCRT2, PAX3, HS3ST6, DTX4, HES5, ISM1, CHL1, PTPRN2, SOX10, TFAP2A, WNT4, PROX1, FZD3, FAM222A, SOX13, LRRC4C, DRAXIN, HES6

Column: mmc4.xlsx-Sheet1-Gene_name
Caption: Supplementary material
Genes (400): NUAK1, AUTS2, ENC1, GRIK1, NES, ZBTB20, NICOL1, PHF21B, CDH7, IRX1, DPYSL4, CDH2, PRKAR2B, WNT7B, CLCN6, CKB, RHBDL3, ATRNL1, PLAGL1, GNG2, FGFR3, GABRG2, SPARCL1, HELZ2, SORBS2, GDF2, ZBTB18, OPTC, GNG10, SETBP1, EPHB6, DENND5B, BRSK2, RAPGEF2, RUSC2, ZNF488, JAG1, TUBB, TRIM9, PDE5A, HOXA4, MCF2, TRPM2, PTPRU, ACKR3, MAPK11, ST8SIA4, NMNAT2, MOXD1, APC2, ACVR2B, ANKS1A, DCX, MLLT1, RNF157, TFAP2B, NHLH1, MAP6, TRAK1, ATP6V0E2, FZD3, PHYHIPL, HOXD4, COTL1, CCDC141, SV2C, KLHL35, PIK3C2B, LGR5, TRABD2A, FAT3, SLC37A1, HS3ST6, PLEK2, SOX2, NSG2, PCBP2, FASN, SPAG9, NEXMIF, NSG1, SMPD3, NDE1, JAKMIP2, ISM1, NKX6-2, MLIP, PAX7, CADM3, LAMB2, ATP6AP2, LRRTM3, PAX6, HOXB6, USP44, NCAN, FMN2, DIPK1C, LRRC8B, FABP7, PLXNA2, PTN, CASS4, VTN, MARCKSL1, AMER2, LRP11, TIAM2, LINGO3, CFTR, DBNDD1, DLL1, SCG3, DRAXIN, CELSR1, KIAA1549, NRARP, GLYCTK, DBX2, SEMA6D, RTN1, SALL3, GDF10, NOVA1, VAT1, SOX10, NFASC, NELFA, PLCH1, UCHL1, SFRP1, SRGAP3, CACNG3, ARHGAP32, TMEFF1, CAB39L, CLVS2, BOC, CXADR, JAM2, SLCO4A1, ASCL1, ST18, GLDC, DMD, DCLK2, ITGA6, PROX1, CAMSAP1, GDF11, TRIM2, DNAJC6, PTPRO, RGCC, KIF1A, PLPPR1, FAM81A, SLAIN1, SLC16A3, SLIT1, CRB2, ZIC1, GPR37L1, HOXB1, TSHZ1, TMEM47, PAX3, DIO3, CDH8, SFMBT2, CDON, NEFM, ELAVL4, PNRC1, EGF, CSPG5, PLEKHA6, ATP8A2, NUAK2, DMXL2, SOX13, NOTCH1, ZC3H12C, PALM, TAGLN3, MAP1A, SPHKAP, NTN3, NRCAM, CXCR4, TOX, NR4A3, TSPAN13, MSX1, ABCA1, NBEA, RASGEF1A, FRY, CASZ1, GPR17, DNAAF9, GPM6B, NKAIN4, KLHL36, SCRN1, ZFHX3, SPIRE1, CLYBL, UBE2QL1, DBX1, NLGN4X, CPE, EFCC1, SRCIN1, ODAD2, NHS, PLK3, NLGN3, KCNQ3, CACNA1D, NTRK3, MAPK10, RYR2, GADD45G, RASSF2, SSTR2, CRABP1, MXI1, SEMA5B, ELFN2, NEFL, TUBB3, ASTN1, ENO2, SRRM4, MACROH2A2, CHGA, DACH2, ARMC2, ITGB8, KCNH7, SP8, TFAP2A, SYT11, CBLN1, NEUROG1, HOXB9, PPFIA2, BTBD8, BAHD1, TSPAN7, GAP43, ST6GAL2, LIPG, WNT4, CSMD2, VANGL2, TENM2, IQSEC3, MYL4, FHDC1, ST6GALNAC2, NRXN1, OBSL1, FAM222A, SALL1, IGSF11, BTBD17, DKK3, RALGPS1, ABCB11, LTK, CNR1, PLEKHA7, PTPRZ1, GDPD4, AKAP6, HES5, KLHL14, LFNG, OLFM1, POU3F3, HOXB2, AKT3, NEUROD1, ACSL6, MAGI1, DST, FAM53A, UNC13C, MAP2, NHSL1, MYOM3, MITF, NIN, CNTN2, NYAP2, AGO1, PTK2, PFKFB3, ANKH, GTF2H4, BFSP2, ADGRB1, ADGRL2, BPIFB2, PPM1L, IGSF9, ARHGAP12, KCNT2, CACNG5, ZNF536, ZNRF3, ZIC3, TP53I11, BIRC7, SORCS1, PDE9A, SRPX, C17orf75, CHST11, ANKFN1, NPAS3, SLC35F1, BLTP3A, TMEM74, SH3RF3, SFRP2, PDE8B, NDP, GNAO1, BTG1, EPB41L4A, LRIG1, ADCY7, CACNA1E, MASP1, CHD7, AGPAT4, RASSF7, AFAP1, CHL1, LHX1, SCD5, PAPPA, PTPN4, LAMP5, MEGF10, PCDH8, SCUBE2, ANK2, PELI2, ARRDC3, NCAM1, GABRA3, GPM6A, DAAM1, LRP4, MAP3K4, MAP1B, STON2, LRRC4C, STK38L, HOXB5, ZEB2, PDE10A, MYH11, PTPRF, SCRT2, MSI1, ZNF608, GRIA1, NCALD, DACH1, LRP2, TRPM1, ONECUT1, PAK1, CELSR3, DTX4, MTCL1, GRIP1, LINGO1, RELN, ATRN, PLXNB1, RASL11B, TSPAN3, ADGRD2, NEO1, PTPRN2, CELF2, PTCH1, PLXNA4, WNK2, RFX4, ADGRL3, MYT1, ELOVL4, WASF3

Column: mmc5.xlsx-Sheet1-Gene_name
Caption: Supplementary material
Genes (521): PLOD1, HADH, NFIB, APOA1, GYPC, GATA4, HIPK3, LIFR, NID1, VSIR, ARHGAP28, KAZALD1, RHOJ, NASP, CALD1, PLA2G4A, SYNPO2, NRP1, PTX3, CPNE2, GREM1, SEMA3A, KRT19, LAMB1, ARHGAP42, MYO1C, PRICKLE1, PRRX1, LPAR1, COL14A1, ARID3A, LMO2, EPAS1, TUBB6, ENG, DIPK2B, PLSCR1, TEK, HGF, FGFRL1, WWTR1, FERMT2, ALX1, CLDN1, EPCAM, FN1, MYL9, DENND2A, MT-ATP6, MYRF, DNAJC2, SEMA6A, SERPINE2, RFLNA, ARAP3, KCNG3, EMX2, SNCAIP, PTGS2, RASGRP1, NPHS2, TBX3, DACT2, SMIM14, FCGBP, MPZL3, CREB3L1, CRIM1, CLMN, FRMD6, ETS1, FLT1, DNM1, MT-ND1, ANGPT1, SULT4A1, ECRG4, OSTF1, OTOG, VGLL1, SUSD1, TAL1, LOXL1, PRELP, SHISA2, KLF3, METRNL, DNASE1L3, CDH11, COL23A1, UNC5B, RERGL, ABCC9, FXYD6, FBLN2, HLX, FAM114A1, ANO1, SH3BGR, TBX22, GJA1, EMILIN2, ANXA1, ADAMTS17, ALCAM, PLPP3, ALDH1A2, RNF152, GLT8D2, TMEM37, MXRA5, CYP1B1, RRBP1, CPOX, COLEC12, LYPD6B, ECM2, BMPER, DACT1, ACAN, ITM2A, ITPR2, FGD5, MDK, SEMA5A, TMC3, LHX2, MT-ND4, FLI1, RGL1, SEC24D, CTSC, FKBP9, CD34, MME, PRDM5, OSMR, HIPK2, CDH5, EMP1, DCDC2, UTRN, FAT2, STK10, IRF6, SNAI2, ESM1, YAP1, PRRX2, LAMA5, SUCLG2, GATA5, TBX18, VCAN, NPM3, PDGFRB, COL4A1, LMO7, KRT18, IL33R, RBM25, ITGA8, PCDH10, FZD4, SMARCA2, MECOM, PITX2, SLITRK6, MAML2, PAX1, ADA, ANTXR1, LDB2, HAPLN3, F2RL2, PDGFD, CCDC85A, OSR1, RSPO3, GPC4, CAST, MMRN1, GGT5, TFPI2, LMOD1, CPM, F3, TNFAIP2, DOCK10, MYC, DIABLO, SPON1, BICD2, SIM1, PAMR1, SERPINF1, NDNF, PARVB, ADAMTS19, POSTN, ADGRG6, PLEKHH2, GGT1, EMB, MAP3K1, EPB41L3, RAMP3, TANC1, ABLIM1, COL11A1, MYH9, KIF26A, AR, RREB1, STARD9, HHEX, ARHGAP25, TGFBI, TRAF3IP2, MPZL2, S100A11, PTPRM, COL26A1, MBNL1, HBZ, RDH10, TFPI, FLRT3, HSPE1, VEGFC, TCF21, COL6A2, RASSF3, RSPO2, FREM2, B4GALT1, COL4A2, PLK2, NT5DC2, REV3L, PIK3R1, PLOD2, KANK4, VWF, CBFB, ECSCR, MYOM1, DSP, RFTN2, DCN, STAB1, BMPR1B, MT-CO1, EPB42, FBN1, CRTAP, EPHA3, MGLL, TMEM132D, RHOU, SDK1, LRRC17, KIAA1217, COL9A2, PPFIBP2, ARID3C, LRRC32, NMI, SERPINB2, CHST9, HAPLN1, BNC2, CAPN11, ERG, ROR1, COL3A1, TNS1, MMP2, GPX7, FILIP1L, ACTA2, EVPL, CD9, EGFR, ABTB3, WNT5A, NHERF1, PLCG1, MT-ND5, WWP2, ENPP3, IL1RAP, ASB9, EGFL7, GABBR2, EPYC, TGM2, DOCK5, TLN1, SLC22A16, N4BP2L1, GYG2, FZD2, FARP1, TSPO2, SMOC2, ACADL, DSE, KLF8, TWIST1, ANOS1, SH3PXD2A, CYTL1, RBPMS2, MGAT4C, VIT, MT-CYB, ANPEP, BNC1, GXYLT1, CLMP, PTH1R, HEG1, MFGE8, SGK1, GDPD5, FREM1, ESRP2, INF2, MBNL2, LMX1B, FRAS1, LIN28B, MBNL3, PTPRK, HIC1, IFI6, EHD4, RASGRP3, ZC3H13, TESC, PCP4, APLNR, RAPGEF5, HOXD10, ACOT13, NKX3-2, CARMIL1, PI15, SULF1, ETV1, MYH15, P4HA3, MEOX2, MEOX1, PLXNC1, HEBP1, WIF1, MRPS10, COL27A1, TSHZ2, AKR1D1, CPZ, CD99, TMLHE, ARHGAP45, HBE1, DUSP6, LMCD1, GJC2, CD93, COL5A2, PTPRQ, CYP26B1, GATA3, APCDD1, FLRT2, APOLD1, RNF43, SPARC, GATA6, ADAMTS9, SEMA3F, SYDE2, RASA3, PDGFRA, ITGA1, AGTR1, PXDN, RAB3B, ADAM33, HOMER2, ARSJ, SELENBP1, MRC1, ELK3, TSPAN6, TBX5, CXCL14, RAMP2, ADGRL4, CLDN5, COL1A2, PDLIM7, TGFB2, ADAMTSL3, PLXNB2, TGFBR3, PLCB1, COL12A1, SOX6, ST3GAL1, VEGFD, MMRN2, FKBP7, SNAI1, PTPN14, ADCY2, FRRS1, HSPG2, TP63, PDE3A, ANXA2, PIEZO1, COL6A1, MT-ND2, CACNA1C, LOX, NRK, PPFIBP1, FLNB, KDELR3, TWIST2, CREB5, MYLK, ITPR3, FSTL1, KIT, CHST15, MYOF, ABCC3, LAMB4, MFAP2, TNC, RBMS1, SH3TC1, ESYT2, GATA2, EYA1, FBN3, MERTK, OXCT1, PRELID1, DAB2, COL5A1, ID2, MT-ND4L, CNMD, ACTN1, FAAH, PTPRB, ETS2, ACVRL1, WT1, KIF26B, NTS, TOM1L1, CSRP2, GARRE1, TIMP4, COMTD1, THBS4, LY75, HOXD11, MPST, RARRES1, PHACTR2, ARHGAP31, HSD17B2, CXCL12, TTC39A, JCAD, LUM, PLA2R1, OLFML3, COL6A3, IL13RA2, ATIC, FOXO1, LRIG3, PRDM1, CGNL1, SYNPO, CPLX1, TPM1, MYO1A, SDC2, TNS3, CCDC80, DLC1, PLXND1, SOX18, TOX2, DLG1, RCSD1, SVEP1, PAX9, KERA, KLHL4, EOGT, FLT4, ANGPTL1, MRC2, IRX6, ACTG2, TNFAIP6, ALDOB, KDR, DOK5, PDZD2, DDR2
